Paper: PMC10933815
Source: Rummagene, which extracts columns of genes from supplementary tables. Genes are given as human symbols even where the study used another organism, and not in the table's order.

Column: main.nxml-Table_5-Nearest_gene
Genes (9): NTRK2 APOC1 TRAM1L1 INPP5A PWWP2B ANO1 ATP8B1 PAX8 PLCE1

Column: main.nxml-Table_6-Nearest_gene
Genes (7): TRIML2 NEDD4L PLCE1 INPP5A TRAM1L1 APOC1 PAX8

Column: main.nxml-Table_7-Nearest_gene
Genes (12): DUSP6 INPP5A PYROXD2 IFITM2 ACO1 WNT16 VCAN HPS1 MBNL2 CC2D2A RIGI PMP22
